Paper: PMC9528698 (part 13 of 51)
Source: Rummagene, which extracts columns of genes from supplementary tables. Genes are given as human symbols even where the study used another organism, and not in the table's order.

Column: NIHMS1835045-supplement-Supp_table_35_3.xlsx-control_TTN-Gene
Genes (96): A2M, ADGRE5, ANGPTL2, BNC2, BRCA2, C11orf96, C1R, CCL2, CCL8, CCN1, CD34, CD83, CEACAM1, CIITA, CLMB, CLVS1, COL15A1, COL6A3, CORIN, CPXM2, CXCL1, CXCL10, CXCL12, DCLK2, DNM3, DUSP23, DYSF, EFR3B, EMCN, EMILIN2, FAM13C, FAM167B, FGF13, G0S2, GAS2L3, GASK1B, GBP1, GBP2, GNA14, GNG7, GRXCR2, HMCN1, HRH1, ICAM1, IDO1, IFIT3, IGF1, IL33, ISG15, JAK3, KITLG, KLHL6, LAMA3, LAMA4, LDB2, LSR, MAP3K8, MEOX1, MGST1, MXRA5, MYH7B, MYO1F, NOVA1, OSBPL10, PGCKA1, PKP4, PLA2G2A, PLCG2, PLN, PPM1H, PPP1R3C, PRCP, RAB30, RAMP3, RASGRP3, REEP2, RGS16, RRAD, SCAMP4, SH2B2, SLC6A6, SLIT2, SPHKAP, ST8SIA4, STEAP1B, TBX3, TM4SF1, TM4SF18, TMC1, TMEM26, TNC, TNF, TNFSF10, TSHZ2, ZNF436, ZNF608

Column: NIHMS1835045-supplement-Supp_table_11_14.xlsx-LMNA_control-Gene
Genes (911): AADAT, ABAT, ABCC8, ABCG2, ABHD17A, ABHD2, ABTB2, ACADL, ACOX3, ACSF3, ACSL4, ACSM5, ACSM6, ACSS3, ADAM22, ADAMTS13, ADGRG7, ADGRL3, AGPAT5, AHCY, AIG1, AK4, AKAP11, AKT1, AKTIP, ALAD, ALCAM, ALDH1L1, ALDH6A1, ALDH9A1, ALDOB, ALPL, AMPH, ANGEL2, ANK3, ANKRA2, ANKRD33B, ANKRD42, ANTXR1, ANTXR2, AP3M2, AP4B1, APBB3, APPL2, ARFGEF3, ARGLU1, ARHGAP1, ARHGAP24, ARHGAP26, ARHGAP42, ARL13B, ARRDC3, ARRDC4, ARSJ, ASAH2B, ASCC3, ASNS, ASPM, ATAD2, ATG13, ATG2B, ATG4A, ATG9A, ATOH8, ATOSA, ATOSB, ATP2C1, ATP6V1B2, ATP7B, ATP8B2, ATRNL1, ATXN7L1, AXIN2, AZIN1, B3GALNT2, B3GALT5, BACH2, BAIAP2, BAZ2A, BCL2, BCL2L1, BEND6, BHMT2, BICD1, BLMH, BLOC1S2, BLTP2, BMP8A, BPNT1, BRD8, BRSK1, BTBD8, C11orf65, C12orf56, C14orf132, C1QTNF7, C1orf198, C1orf21, C21orf91, C4BPA, C5AR1, C5orf46, C5orf47, C6, C6orf62, C8orf88, CA2, CACTIN, CALD1, CAMK2B, CAPN9, CASP4, CASP5, CASQ2, CAST, CAT, CBFB, CBLL1, CC2D2A, CCDC181, CCDC24, CCDC28A, CCDC6, CCDC61, CCDC7, CCDC93, CCNB1IP1, CCND1, CCNQ, CCS, CCSAP, CD160, CDC37L1, CDKL5, CEP350, CEP43, CEP97, CERS6, CFAP221, CFAP58, CFAP61, CFAP70, CFL2, CHD1L, CHIC2, CHKA, CHLSN, CHST10, CHST3, CIP2A, CLEC16A, CLEC20A, CLHC1, CLTCL1, CNKSR3, CNST, CNTRL, COL16A1, COL23A1, COL7A1, COLQ, COTL1, COX10, CPEB4, CPED1, CPNE8, CRACR2A, CRB1, CREB5, CRIM1, CRNKL1, CRTC2, CRY1, CRYBG3, CSGALNACT2, CTDP1, CTNNAL1, CYLD, CYP2J2, CYP46A1, DAAM2, DAZAP1, DBF4, DCAF15, DCBLD2, DDX60, DDX60L, DGKG, DHFR, DHRS11, DHRS3, DHX15, DIAPH1, DIP2B, DIPK1C, DIPK2A, DIXDC1, DLGAP4, DMTF1, DNAH1, DNAI3, DNAJB11, DOCK1, DOCK5, DPH2, DPYSL2, DR1, DUSP12, DUSP15, DYNC1I1, DYNC2LI1, DYSF, DZIP1, DZIP3, E2F3, ECE1, ECHDC3, EDA2R, EDEM1, EDNRA, EDRF1, EEF1A2, EFCAB7, EFNA5, EFR3A, EIF2AK3, EIF4G2, ELK1, ELL, ELOVL6, ELP1, EMC10, ENAH, ENKD1, EPB41L4B, EPHX2, EPN1, ERAP1, ERCC4, ERCC6, ERI2, ERN1, ERVK3-1, ETV5, EXOC6, EXT1, FAM120B, FAM161A, FAM169A, FAM186A, FAM204A, FAM227A, FAM241A, FAM47E-STBD1, FAM76B, FAN1, FAT3, FAT4, FBRS, FBRSL1, FBXO30, FEM1C, FERRY3, FGD4, FGF2, FGFR1OP2, FHOD1, FKBP5, FLACC1, FLG, FLI1, FLNB, FLNC, FMO4, FNDC3B, FNIP2, FNTB, FOXN2, FOXO1, FOXO3, FOXP4, FRMD4B, FSTL3, FUS, GABPB2, GADD45A, GALNT10, GALNT18, GALNT2, GAS7, GATAD1, GBA2, GCNA, GEMIN8, GEN1, GFOD1, GIGYF1, GIN1, GK3, GLDN, GLRB, GLS, GLS2, GOLGA7B, GOLGA8N, GOLGB1, GORASP1, GPCPD1, GPR137C, GPR173, GPSM1, GPX2, GPX7, GREB1, GREB1L, GRIA3, GRK3, GSDMB, GSE1, GSG1, GTF2IRD1, GTF3C1, GTF3C3, GTPBP2, GUF1, GXYLT1, HACL1, HAPLN3, HBA1, HBA2, HBB, HBEGF, HBP1, HCLS1, HDAC4, HDAC7, HDDC2, HEBP2, HEG1, HELZ2, HEPH, HIPK2, HLF, HLTF, HMGB2, HMGN1, HMGN2, HMGXB3, HNMT, HPS5, HSPA2, HSPA8, HSPG2, HSPH1, HTR2B, HTRA4, HYAL4, ICA1L, IDNK, IDS, IER5, IFT43, IFT54, IFT56, IGF1R, IGSF10, IGSF11, ILDR2, IMPA1, INKA2, INO80E, INSR, INTS1, INTS13, INTS2, INTS3, INTS7, INTU, IP6K3, IPO11, IPO5, IQUB, IRF6, ITGA11, ITGA5, ITGB8, ITPR2, JAK1, JAK2, JARID2, JMJD4, JPT2, KATNAL2, KATNIP, KCNAB2, KCNJ3, KCNMB2, KCTD8, KDM3A, KIAA0753, KIAA0825, KIAA1191, KIAA1217, KIAA1614, KIF13A, KIF20B, KIFAP3, KLF15, KLF9, KLHL3, KLHL36, KLHL4, KPNA4, KRABD3, KYAT3, LCA5, LDLRAD4, LEO1, LEPR, LHX4, LIAS, LIMA1, LIN7A, LMLN, LMO7, LMOD1, LMTK1, LONRF1, LPIN1, LRIG1, LRRC1, LRRC8A, LRRCC1, LRTM3, LTBP1, LTC4S, LTN1, MADD, MAFK, MAGI2, MAIP1, MAN1B1, MAN2C1, MAOA, MAP1B, MAP2, MAP3K3, MAP6, MAP9, MARK1, MATN2, MB21D2, MBD6, MBOAT2, MCAM, MDM2, MEAF6, MED12L, MED14, MED30, MFAP3, MICAL2, MIER3, MIOS, MKNK1, MKNK2, MLYCD, MMP24OS, MMUT, MNS1, MORN2, MORN4, MPHOSPH6, MPP4, MRPL33, MRPS31, MSH4, MSRB2, MSS51, MT-CO1, MT-CO3, MT-CYB, MT-ND4L, MT-ND5, MTCL1, MTFR1, MTM1, MTMR14, MTPAP, MTURN, MTUS1, MXD4, MXRA7, MYEF2, MYH11, MYL4, MYLK, MYO18B, MYOZ2, NAAA, NACA, NAP1L4, NAV2, NCAPD3, NCBP3, NCKIPSD, NCR3LG1, NECAB3, NEDD9, NEK11, NEK3, NEURL1B, NFASC, NFE2L1, NFKBIA, NFYA, NHLRC3, NID2, NME5, NME9, NMNAT3, NNMT, NOC3L, NOM1, NPAS3, NPHP4, NPNT, NPPA, NPPB, NPR2, NSDHL, NUAK1, NUDT16, NUF2, NUP62CL, OBSCN, ODC1, OGDHL, OGFRL1, OSBPL11, OSBPL6, OSER1, OSGIN2, OTULIN, OXCT1, P2RY12, P3H2, P3H3, PABPC4, PABPN1, PAFAH2, PALLD, PALM2AKAP2, PANX1, PAQR3, PARP11, PARVA, PCBP4, PCDH9, PCNT, PCNX4, PCSK5, PDCD1LG2, PDCD4, PDE3B, PDE7A, PDLIM1, PDZD2, PEBP4, PGAP2, PGM3, PHF20L1, PHF21B, PHKA2, PHLDA1, PHYHD1, PI4K2A, PIGQ, PIK3IP1, PIK3R1, PKD2, PKNOX1, PLAGL2, PLCE1, PLD2, PLEKHM1, PNCK, PNMT, PNPLA2, POGLUT2, POLR1E, POLR1F, POLR2A, POPDC2, PPFIA4, PPM1B, PPM1L, PPP1CB, PPP1R12C, PPP2CB, PPP2R2B, PRDM4, PREP, PRICKLE1, PRICKLE2, PRKAB1, PRKCE, PRKD1, PROM1, PROS1, PRRC2A, PRXL2A, PSMD6, PSMD8, PSME4, PSTK, PTCHD4, PTH1R, PTK2B, PTPN1, PTPN11, PTPN13, PTPN14, PTPN3, PTPRM, PWWP3B, PYROXD1, QSOX1, QSOX2, RAB11FIP1, RAB11FIP2, RAB11FIP3, RAD21, RAD23B, RAI2, RANBP17, RAPGEF3, RASAL2, RASSF4, RBBP6, RBKS, RBL2, RBMS3, RBPMS, RCN2, REEP1, RELL1, RFNG, RGMB, RGS11, RHBDF1, RHBDL2, RHOBTB1, RIDA, RIMOC1, RMDN2, RND3, RNF141, RNF146, RNF175, RNF217, ROCK2, RORA, RPE, RPGR, RPGRIP1L, RPS6KA2, RRAS, RRAS2, RRM2B, RRP36, RSRP1, RTN4, RYBP, SACS, SAMD12, SAMHD1, SAMTOR, SAP30, SCAMP4, SCGB3A2, SCN3B, SDSL, SEL1L, SERPINB6, SETBP1, SF3B1, SGCE, SGTB, SH3BGR, SH3RF3, SH3YL1, SHC4, SHOC1, SHQ1, SHROOM3, SIRPA, SLAIN2, SLC12A4, SLC13A4, SLC15A4, SLC16A9, SLC19A2, SLC1A3, SLC22A5, SLC24A5, SLC25A27, SLC25A28, SLC25A29, SLC25A30, SLC25A38, SLC28A2, SLC35B3, SLC35G1, SLC38A6, SLC43A2, SLC46A3, SLC4A7, SLC66A2, SLC6A12, SLC6A13, SLC6A6, SLC7A2, SLC7A8, SLC9B1, SLITRK4, SLK, SLU7, SLX4IP, SMAD1, SMAD4, SMARCA5, SMC6, SMOC2, SNAP47, SNAPC4, SNCA, SNORC, SNRK, SNTA1, SOBP, SOCS1, SOCS2, SORT1, SOS2, SPATA6L, SPDYA, SPEF2, SPEN, SPINK1, SPMIP2, SPMIP6, SPOCK1, SPRED2, SPSB1, SRA1, SRCIN1, SRGAP3, ST6GALNAC4, STARD13, STAT4, STK36, STRADA, STX2, SVIL, SYN3, SYNE2, SYNE3, SYT11, SYTL2, TAB3, TACC1, TAF5L, TANC2, TBC1D1, TBC1D8, TBC1D9, TBC1D9B, TBCC, TBCE, TBPL1, TCAP, TCTN1, TDRD9, TECTA, TELO2, TENM3, TENT2, TFB2M, TGFB2, TGFB3, THNSL2, THOC5, TK2, TMCC3, TMEM185A, TMEM232, TMEM236, TMEM39A, TMEM71, TMEM8B, TMTC1, TMX4, TNFRSF10B, TP53BP2, TPM3, TPST1, TPST2, TRIAP1, TRIM23, TRIM38, TRNP1, TRPC1, TRUB1, TSC22D2, TSC22D4, TSPYL2, TST, TTC12, TTC21A, TTC39C, TTC5, TTC8, TTLL7, TUB, TUBE1, TUFT1, TWF1, TXLNB, UACA, UBA5, UBALD2, UBAP2L, UBE2S, UBR4, UCHL1, UCK2, UGCG, ULK1, UNC80, UPF1, UPP1, URB1, USP19, USP38, USP53, USP6NL, UST, UTP14C, UTP15, UTP23, VCL, VEGFA, VPS41, VSTM2L, WASHC2A, WDR31, WDR35, WDR91, WEE1, WIPI1, WNT9A, WSB1, XPC, XPO1, XPR1, YBX3, YME1L1, YTHDF1, YWHAG, ZBTB16, ZC2HC1A, ZDHHC14, ZDHHC21, ZDHHC3, ZFAND5, ZFC3H1, ZFP90, ZKSCAN3, ZMAT1, ZMIZ1, ZMIZ2, ZNF106, ZNF117, ZNF142, ZNF189, ZNF208, ZNF214, ZNF384, ZNF385D, ZNF407, ZNF423, ZNF441, ZNF442, ZNF496, ZNF502, ZNF516, ZNF528, ZNF597, ZNF622, ZNF678, ZNF727, ZNF736, ZNF821, ZNF827, ZNF844, ZRANB1, ZSCAN30, ZSCAN5A, ZSWIM8, ZUP1

Column: NIHMS1835045-supplement-Supp_table_11_14.xlsx-PKP2_control-Gene
Genes (376): AATF, ABAT, ABCA8, ABCG2, ACADL, ACSS1, ACSS3, ADAM22, AIG1, AKTIP, ALDH6A1, ANKRD33B, ANTXR2, APBB3, APC, APPL2, ARHGAP10, ARHGAP24, ARHGAP26, ARHGAP42, ARMH3, ARRDC3, ARSJ, ASIP, ATAD2, ATG2B, ATOSA, ATP2C1, ATPSCKMT, ATRNL1, BAIAP2, BBOF1, BCL2, BRCA1, BRD8, BTBD8, C12orf56, C14orf132, C1orf21, C5orf34, C5orf46, C6, CAPN9, CASD1, CAST, CAT, CBFB, CBLL1, CCDC32, CCDC6, CCDC93, CDK19, CDKL5, CEP350, CEP43, CERS6, CFAP70, CFLAR, CHD1L, CNST, COL23A1, COPS7B, COTL1, COX10, CPEB4, CPED1, CPNE8, CRACR2A, CRB1, CREBRF, CRIM1, CRK, CTTN, CYLD, DAAM2, DDX60, DERL3, DGKG, DHRS3, DHX15, DHX40, DIAPH1, DIP2B, DNAI7, DOCK5, DPYSL2, DYRK1A, ECHDC3, EDA2R, EDNRA, EFCAB6, EFR3A, EIF4EBP2, ELP1, ENAH, EPB41L4B, ERAP1, ERI2, ERN1, EXOC6, EXT1, FAM135A, FAM13C, FAM161A, FAM186A, FAM204A, FAM221A, FAM227B, FASTKD1, FAXDC2, FBXO42, FERRY3, FGD4, FKBP5, FLACC1, FMR1, FNDC3B, FNIP2, FOXO1, FOXO3, FRMD7, GABPA, GABRB1, GBF1, GEN1, GIGYF1, GIN1, GLDN, GLRB, GLT8D2, GNA13, GPCPD1, GPR137C, GPR173, GREB1, GRK3, GXYLT1, H6PD, HACL1, HBA1, HBA2, HBB, HBP1, HDAC4, HEG1, HEPH, HIC2, HLF, HMGN1, HMGN2, HYAL4, IDS, IFT74, IGF2R, IGSF11, IL31RA, INO80E, INSIG2, INSR, INTS2, IP6K3, IPO11, IQSEC2, IQUB, IRF6, ITPR2, JAK1, JAK2, JARID2, KANK1, KCNAB2, KCTD3, KIAA0825, KIAA1217, KLF15, KLF9, KLHL36, KRABD3, LAMA3, LDLRAD4, LEPR, LIN7A, LMO7, LPIN1, MAIP1, MAOA, MAP2, MAP3K3, MAP3K5, MAP6, MBNL1, MBOAT2, MEAF6, MED12L, MED23, MED30, MFAP3, MGAT5, MKLN1, MKNK2, MORN2, MPP4, MRO, MRPS23, MRTFB, MSH4, MTMR14, MTUS1, MXI1, MYOZ2, NAAA, NCBP3, NEDD4L, NEURL1B, NFE2L1, NFKBIA, NME5, NSL1, NSUN2, OGT, OSBPL11, OSBPL1A, OSBPL6, OSER1, P4HA1, PACRGL, PAPLN, PARD3B, PARVA, PCSK5, PDCD4, PDE7A, PDLIM1, PDZD2, PEBP4, PHYHD1, PIK3IP1, PIK3R1, PITPNB, PITX3, PLCE1, PLD1, PM20D2, PNMT, PPIL6, PPM1B, PPM1L, PPP2CB, PRKCE, PROS1, PRXL2A, PSD3, PSMD8, PTCH1, PTPN1, PTPN14, PTPRM, PWWP3B, RAD21, RAD51B, RAI2, RASAL2, RBL2, RFNG, RGS11, RHOBTB1, RIDA, RIMOC1, RMDN2, RMND5A, RORA, RPGR, RPS6KA2, RRAS2, RSRP1, RYBP, SAMHD1, SCGB3A2, SESN1, SH3PXD2A, SHC4, SHOC1, SHQ1, SLAIN2, SLC1A3, SLC25A30, SLC46A3, SLC49A4, SLC4A7, SLC66A2, SLC7A8, SLU7, SLX4IP, SMAD4, SMC6, SMOC2, SNAP47, SNCA, SNTA1, SNX13, SORT1, SOS1, SOS2, SPEF2, SPINK1, SPMIP2, SPMIP6, SRCIN1, SRSF6, ST8SIA5, STARD13, STRBP, SUGT1, SYN3, SYNE2, SYNE3, TBC1D1, TBC1D8, TCAP, TDRD9, TFB2M, TGFBR3, THOC5, TMEM140, TMEM164, TMEM182, TMEM245, TMPRSS11A, TMTC1, TNRC6C, TOR1AIP1, TPST2, TRIM23, TRMT61B, TRPC1, TSC22D1, TSFM, TTC39C, TUB, TUBE1, TXLNB, TXNDC16, UBALD2, UBE4A, UCP1, ULK1, UPP2, URB1, USP25, USP31, USP53, UST, UTP23, VCL, VPS41, VSTM2L, WASHC2A, WDR35, WNT9A, XPO1, XPR1, YBX3, YPEL3, YWHAG, ZBTB16, ZMAT1, ZNF106, ZNF189, ZNF214, ZNF404, ZNF518A, ZNF578, ZNF678, ZNF827, ZRANB1, ZYG11B

Column: NIHMS1835045-supplement-Supp_table_11_14.xlsx-PVneg_control-Gene
Genes (66): ACSM5, ALDH1A2, AMPH, ANKRA2, ANKRD33B, ANTXR2, APPL2, BCL2, BRCA1, C14orf132, C1QTNF7, CC2D2A, CLHC1, COBL, EDA2R, EEF1A1, ENAH, EXT1, FAM13C, FLACC1, FNDC3B, GABRB1, HNMT, HSPA2, HTRA1, HYAL4, IGSF10, ILDR2, LEPR, MAP2, MATN2, MED30, MFAP3, MT-CO3, NEURL1B, NFASC, NLK, NSL1, NUF2, P3H2, PHF21B, PHLDA1, PLCE1, PLCXD2, RPGR, RRAS2, RTN3, RYBP, SCGB3A2, SGTB, SHOC1, SPIN1, SPINK1, SPOCK1, ST8SIA5, STAT4, TMTC1, UBALD2, UNC80, XPR1, ZBTB1, ZC2HC1A, ZDHHC14, ZNF280D, ZNF518A, ZNF827

Column: NIHMS1835045-supplement-Supp_table_11_14.xlsx-RBM20_control-Gene
Genes (440): ABAT, ABCA8, ABCC4, ABCG2, ACADL, ACSM5, ACSS1, ADAT2, ADGRL3, ADM, ADSS1, AKTIP, ALDH1A2, ALG13, ALMS1, ANK3, ANKRA2, ANKRD42, ANTXR1, AP4B1, APPL2, ARGLU1, ARRB1, ARSJ, ASPG, ATAD2, ATE1, ATOH8, ATOSA, ATP2C1, ATP6V0A1, ATP8B2, ATPSCKMT, ATXN7L1, BEX1, BICD1, BLZF1, BMP2K, BRD8, BTBD9, C14orf132, C19orf44, C5AR1, C5orf46, C6, C6orf62, CABIN1, CAPN7, CARMIL1, CASD1, CC2D2A, CD226, CDC23, CDK9, CDKL3, CDKL5, CEACAM1, CENPC, CEP126, CEP43, CES3, CFAP221, CFAP46, CFAP70, CFLAR, CLEC16A, COBL, COL16A1, COL23A1, COL7A1, COPS7B, COQ4, COX10, CPEB4, CPED1, CRB1, CRTC2, CTNND1, CXCL17, DAAM2, DAZAP1, DDO, DDX60, DHRS3, DHRS9, DIP2B, DIPK1B, DLGAP1, DNAAF1, DNAI1, DNAI3, DNAI4, DNAI7, DNALI1, DNER, DOCK4, DOCK5, DYNC1LI1, DYNC2H1, DYNC2I1, DYNC2LI1, DZIP3, ECE1, EDA2R, EDNRA, EEF1A1, EFCAB13, EFCAB6, EFCAB7, EFHD2, EIF4EBP2, ENAH, ENKD1, ENTPD6, EPG5, EPHA7, EPHX2, ERAP1, ERLEC1, EXOC6, FAM117B, FAM13C, FAM161A, FAM186A, FAM227A, FAM81B, FLACC1, FLNB, FMO5, FMR1, FNDC3B, FRRS1, FSD1L, FUS, GABPB2, GABRB1, GALNT18, GEMIN8, GEN1, GK3, GLT8D2, GOLGA8N, GORASP1, GPCPD1, GPR171, GPR173, GRIA3, GSE1, GTF2IRD1, GTF3C1, HBA1, HBA2, HBB, HBP1, HDX, HEG1, HMGN1, HMGN2, HNRNPA3, HSD17B4, HSF2, HSPH1, HTRA1, HVCN1, HYAL4, IDS, IFT122, IFT20, IFT38, IGF1R, IGSF10, IL1R1, ILDR2, INAFM2, INTS3, INTU, IPO11, IQCE, IQUB, IRF6, JARID2, JKAMP, KALRN, KATNIP, KCNAB2, KCNQ4, KDM3A, KIAA0586, KIAA0753, KIAA0825, KLHL36, KLHL4, KRABD3, L3MBTL4, LAMA3, LASP1NB, LCA5, LDLRAD4, LENG8, LEPR, LGI4, LHPP, LIG4, LMLN, LMOD1, LPIN1, LRP8, LRRC1, LRRC34, LTBP1, LUC7L3, MAFK, MAGI2, MAML2, MAN1B1, MAP2, MAP3K7CL, MAPRE3, MARF1, MBNL3, MCAM, MCM6, MDN1, MEAF6, MED12L, METTL4, MFSD2A, MICAL2, MID1, MIS18BP1, MISP3, MKLN1, MKNK2, MLEC, MNS1, MORN2, MPP4, MTM1, MTMR14, MTURN, MTUS1, MXD4, MYL4, MYLK, NAAA, NACA, NCBP2AS2, NCBP3, NCKIPSD, NDFIP2, NEB, NEDD4L, NEDD9, NEU3, NEURL1B, NFASC, NFE2L1, NME4, NNAT, NPHP4, NPTN, NRBP2, ODF2L, OGT, OSBPL11, OSBPL6, OSBPL9, OTOA, P2RX1, P2RX6, P2RY12, PABPC4, PABPN1, PAFAH2, PAG1, PAK2, PALM2AKAP2, PANK3, PAPOLA, PAPPA, PARP15, PCDH9, PCMTD2, PCNT, PDCD1LG2, PDCD4, PDE3B, PDE8B, PDZD2, PEBP4, PGAP2, PHF21B, PHKA1, PHYHIP, PIGQ, PIK3IP1, PITPNC1, PLCE1, PM20D2, PNCK, PPM1E, PPP1R14C, PPWD1, PRIMPOL, PRKD1, PRKG2, PSD3, PSMA1, PSMD6, PSME4, PTPN13, PURB, PUS10, PWWP3B, RAB14, RAD21, RANBP17, RASSF4, REEP1, REX1BD, RGS11, RHOBTB1, RHOBTB3, RIMOC1, RMDN2, RND3, RORA, RPGR, RPGRIP1L, RPS6KA6, RSRP1, RTN4, RTTN, SACS, SAMD12, SCARB2, SCGB3A2, SCN3B, SETDB2, SH3BP5, SH3PXD2A, SHOC1, SLC16A12, SLC1A3, SLC22A23, SLC22A5, SLC25A21, SLC25A27, SLC35G1, SLC38A6, SLC44A1, SLC46A3, SLC66A2, SLC6A6, SLC7A2, SLC7A8, SMARCA2, SMC6, SMNDC1, SMOC2, SNAP47, SNAPC4, SNCA, SOBP, SOCS1, SOCS2, SORT1, SPECC1L, SPINK1, SRCIN1, SRPX, SRRM1, ST8SIA5, STK33, STX2, SUSD5, SYNE2, TAB3, TARBP1, TASOR, TASP1, TBC1D8, TCTN1, TECTA, THOC5, TLE5, TMEM100, TMEM107, TMEM184A, TMEM185A, TMEM236, TMTC1, TOMM34, TP53INP1, TTLL7, TUB, TUBE1, UACA, UBA5, UBALD2, UBFD1, UBR4, UCHL1, UCKL1, ULK1, ULK4, UNC13D, UNC50, UNC80, UPP1, URB1, USP6NL, VASH1, VEGFA, VPS13A, WDR35, WNT9A, XPO1, XPR1, XRN1, YBX3, ZBTB1, ZC3H12B, ZDHHC11B, ZDHHC14, ZFC3H1, ZMYND8, ZNF117, ZNF160, ZNF214, ZNF345, ZNF423, ZNF516, ZNF518A, ZNF536, ZNF578, ZNF678, ZNF737, ZRANB1, ZRANB2

Column: NIHMS1835045-supplement-Supp_table_11_14.xlsx-TTN_control-Gene
Genes (506): ABAT, ABCG2, ABHD17C, ABTB2, ACADL, ACE2, ACKR4, ACSL4, ACSS3, ADAMTS13, ADGRL3, ADO, AGPAT5, AKTIP, ALDH6A1, ALDOB, AMPH, ANKRA2, ANKRD33B, ANKRD42, ANTXR1, ANTXR2, AP3M2, APBB3, APPL2, ARHGAP24, ARHGAP26, ARHGAP42, ARRDC3, ARSJ, ASIP, ATAD2, ATG13, ATG2B, ATOH8, ATOSA, ATP10D, ATP2C1, ATP8B2, ATPSCKMT, ATRIP, AZIN1, B3GALNT2, B3GALT5, BACH2, BAIAP2, BBOF1, BCL2, BCL2L1, BCL9, BEX1, BHMT2, BICD1, BLMH, BPNT1, BRCA1, BRD8, BRSK1, BTBD8, C11orf65, C12orf56, C12orf60, C14orf132, C1QTNF7, C1orf21, C21orf91, C5AR1, C5orf46, C6, CA2, CARMIL1, CASD1, CASTOR2, CAT, CBFB, CC2D2A, CCDC122, CCDC28A, CCDC6, CCDC93, CCND1, CDC14A, CDKL5, CEP43, CEP44, CFAP221, CHD1L, CHIC2, CHKA, CHLSN, CHRNE, CHST10, CHST3, CLEC16A, CLHC1, CLTCL1, CNST, COLQ, COPS7B, COPZ2, COX15, CPED1, CRACR2A, CRB1, CREB5, CRIM1, CSGALNACT2, CXCL17, CYLD, CYP2U1, DAAM2, DCBLD2, DDX60, DHRS11, DHRS3, DIXDC1, DMTF1, DNAAF5, DOCK5, DPYSL2, DSC1, DUSP11, DUSP15, DYNC1LI1, E2F3, ECHDC3, EDA2R, EDNRA, EED, EFCAB7, EIF4E3, EIF4EBP2, ELK1, ELOVL6, EPB41L4B, EPHA7, ERAP1, ERI2, ERMAP, ERMARD, ERRFI1, ETV5, EXOC6, EXT1, FAM161A, FAM169A, FAM186A, FAM204A, FAM221A, FAM47E-STBD1, FAXDC2, FBXW11, FGD4, FGFR1OP2, FGL2, FKBP5, FLACC1, FLI1, FMO4, FNDC3B, FOXO1, FOXO3, FOXP4, FRAT2, FRRS1, FUS, GABPB2, GABRB1, GEMIN8, GEN1, GFOD1, GIN1, GLRB, GLRX, GLS, GLT8D2, GOLGA7B, GPCPD1, GPR137C, GPR173, GPX2, GPX7, GREB1, GREB1L, GRK3, GSR, GXYLT1, HACL1, HBP1, HDAC7, HEBP2, HEG1, HEPH, HLF, HLTF, HMGN1, HMGN2, HSD17B12, HSPH1, HYAL4, IFT54, IGSF10, IL31RA, ILDR2, IMPA1, INTS2, INTU, IPO11, IQUB, IRF6, JAK1, JAK2, JARID2, KATNIP, KCNA4, KCNAB2, KCNJ3, KCTD1, KIAA0825, KIAA1217, KIF13A, KIFAP3, KLF9, KLHL3, KLHL36, KRABD3, KYAT3, LDLRAD4, LEPR, LGI4, LIN7A, LMO7, LMOD1, LPIN1, LTBP1, MADD, MAEL, MAOA, MAP2, MAP3K3, MAP6, MARF1, MATN2, MBOAT2, MCAM, MEAF6, MED12L, MED14, MFAP3, MPP4, MRPS31, MSH3, MSS51, MTFR1, MTM1, MTMR14, MTURN, MTUS1, MYLK, NAA16, NAAA, NCBP3, NCKIPSD, NCR3LG1, NEK3, NEURL1B, NFATC2, NFE2L1, NHLRC3, NPPB, NPR3, NSUN2, NUP50, NUP62CL, OGDHL, OGT, OIP5, OSBPL11, OSBPL1A, OSBPL6, OSER1, OSGIN2, P2RY12, P2RY14, PACSIN1, PAFAH2, PALM2AKAP2, PAQR3, PARP8, PARVA, PCSK5, PDCD4, PDE3B, PDE7A, PDLIM1, PDZD2, PGAP2, PHF21B, PHLPP2, PHYHD1, PIK3IP1, PIK3R1, PITX3, PKD2, PLA2G5, PLAAT1, PLCE1, PLCXD2, PM20D2, POC1B, POLR1E, PPARA, PPM1B, PPP1CB, PPP2CB, PRICKLE1, PRICKLE2, PRKD1, PROS1, PTCH1, PTK2B, PTPN1, PTPN11, PTPN14, PTPN3, PUS10, PWWP3B, PYROXD1, RAB11FIP1, RALB, RANBP17, RAPGEF3, RASAL2, RASL11B, RASSF9, RBKS, RBL2, RBPMS, RELL1, RHBDL2, RHOBTB1, RIDA, RMDN2, RMND5A, RNF146, RNF217, RORA, RPE, RPGR, RPS6KA2, RRAS2, RYBP, SAMHD1, SCARB2, SCGB3A2, SDR42E1, SDSL, SEC61A2, SEL1L, SELENOP, SEPTIN4, SETDB2, SFRP5, SGCE, SGTB, SH3RF3, SHC4, SHOC1, SHQ1, SIRPA, SLAIN2, SLC15A4, SLC16A6, SLC16A9, SLC1A3, SLC25A27, SLC25A29, SLC25A30, SLC35G1, SLC38A6, SLC43A2, SLC46A3, SLC48A1, SLC4A7, SLC66A2, SLC6A6, SLC7A8, SLC9B1, SLU7, SLX4IP, SMAD6, SMAD9, SMC6, SMOC2, SNAP47, SNCA, SNTA1, SOBP, SOCS1, SOCS2, SOD2, SORT1, SOS2, SPATA6L, SPDYA, SPIN1, SPINK1, SPINK9, SPMIP6, SPRED1, SPRED2, SPSB1, SRCIN1, SRGAP3, SRRD, STARD4, STAT4, STKLD1, STRADB, STX19, SYN3, SYNE2, SYNE3, TACR1, TANC2, TAPT1, TBC1D1, TBC1D8, TCAIM, TECTA, TENT2, TFB2M, THOC5, TINAG, TMEM185A, TMEM266, TMEM71, TMEM8B, TMTC1, TPM3, TPP2, TPST1, TPST2, TRAK2, TRIM23, TRMT61B, TRNP1, TRPC1, TRUB1, TSSK3, TTLL7, TUB, TUBE1, TXLNB, UACA, UBA5, UBALD2, UBOX5, UBR4, ULK1, UNC80, UPP1, URB1, USP38, USP53, USP6NL, UST, VCL, VWA5B1, WASL, WDPCP, WDR31, WDR35, WNT9A, XPO1, XPR1, YPEL1, YWHAG, ZBTB1, ZBTB16, ZDHHC14, ZDHHC18, ZDHHC21, ZMAT1, ZMIZ1, ZNF100, ZNF106, ZNF117, ZNF142, ZNF189, ZNF350, ZNF423, ZNF441, ZNF442, ZNF471, ZNF516, ZNF518A, ZNF528, ZNF578, ZNF678, ZNF701, ZNF827, ZNF844, ZNF85, ZRANB1, ZSCAN20

Column: NIHMS1835045-supplement-Supp_table_61.xlsx-LMNA_control-Gene
Genes (106): ABCA6, ABO, ACER2, AFF1, AKT3, ANKRD44, AOX1, ARHGAP21, ARHGAP26, ATOSA, ATP6V1H, BACH2, BICC1, C9orf72, CALCRL, CARMIL1, CFH, CHIA, COL4A4, COLEC12, CPM, CREBRF, CTH, CTTNBP2, CYP4B1, DYNC1I1, EFHD1, ELN, ERRFI1, F2R, FAM13A, FAM199X, FCHSD2, FGD4, GASK1B, GLIS3, GLYATL2, GSN, HS3ST1, IL1RAPL1, IP6K2, JADE1, JMY, KCNT2, KIAA1217, KITLG, KL, KLF9, LAMB1, LHFPL6, LONRF2, MAN1A1, MAP1B, MOB3B, MXI1, N4BP2L1, NLGN4Y, OSBPL9, PAG1, PARD3B, PBX1, PCSK6, PDK4, PDLIM1, PI16, PID1, PIKFYVE, PKIB, PLA2G5, PLD1, PPM1L, PRELID2, PRELP, PRICKLE2, PRKAG3, PRR16, PTPN13, PWWP3B, PXDNL, RAB8B, RCL1, RFTN2, RORA, SCN7A, SESN3, SGIP1, SLC19A2, SLC49A4, SLC7A8, SMOC2, SPINK13, SSX2IP, STK17B, STOM, SULF1, TCP11L2, TFCP2L1, TFPI, THSD7A, TNFAIP8, UST, UTS2B, VIPR2, ZBTB16, ZFAND5, ZNF385D

Column: NIHMS1835045-supplement-Supp_table_61.xlsx-PKP2_control-Gene
Genes (152): AASS, ABCA6, ABHD5, ACER2, ADCY2, AFF1, AHCTF1, AKAP13, AKT3, ALDH6A1, ANKRD28, ANOS1, AOX1, ARHGAP26, ARL15, ARRDC3, ATOSA, ATP10D, ATP1B3, BACH2, BICC1, BMP5, BTG2, C11orf96, C2CD2, C9orf72, CALCRL, CARMIL1, CDKL1, CEBPD, CFH, CIDEA, CLASP1, COLEC12, CPM, CTH, DDX3X, DHX40, DOCK5, EIF4EBP2, ELF1, ELL2, ELMOD1, EPB41L3, ERC1, ERRFI1, FAM13A, FAM199X, FAM89A, FBXL3, FGD4, FOSL2, FOXO3, FZD7, GAB2, GABARAPL1, GMCL1, GREB1L, GSN, HBP1, HEBP2, HIPK3, HMGB2, HMGCLL1, ID4, IGF1R, IL16, IL1RAPL1, IRAK3, ITM2B, JADE1, JAK2, KCNT2, KIF19, KITLG, KLF9, KLRD1, LAMA2, LAMB1, LGMN, LGR4, LHFPL6, LONRF2, MAMDC2, MAN1A1, MAST4, MBNL2, MED13L, MOB3B, MTUS1, MXI1, MYO1B, MYOF, NLGN4Y, PAG1, PARD3B, PBX1, PCMTD1, PCSK6, PDE3B, PDK4, PHLPP1, PLA2G5, PLPP3, PLXDC2, PNPLA8, PRELID2, PRICKLE2, PRR16, PSME4, PTPN13, PTPRK, RAB8B, RASAL2, RBKS, RCL1, RDH10, RFTN2, RGS17, RMND5A, RNF144A, RNF217, RORA, SEPTIN11, SESN1, SESN3, SGIP1, SH3BP5, SHISAL2B, SLC19A2, SLC45A4, SLC49A4, SLC7A8, SMAP2, SPINK13, STK17B, STOM, SYNPO2, TACC1, TBC1D15, TFDP2, TFPI, TMEM144, TNFAIP8, TSC22D3, TXNIP, UGGT2, UST, VEGFA, VMP1, ZBTB16, ZFAND5

Column: NIHMS1835045-supplement-Supp_table_61.xlsx-PVneg_control-Gene
Genes (76): ABCC9, ABHD5, ABI3BP, AFF1, AGTR1, AKAP13, AKT3, AOX1, ARNT2, ARRDC3, ASTN2, ATOSA, ATP10D, BACH2, BICC1, C18orf54, CALCRL, CARMIL1, CCN2, CFH, CHST7, COL8A1, COLEC12, COLGALT2, CREBRF, DDX60, DOCK9, DOK6, FAM13A, FAM199X, FGFR1OP2, GFRA1, H4C8, HAPLN1, ID4, IFI44L, KCNN3, KCNT2, LAMB1, LHFPL6, LPAR1, LRRC23, MAMDC2, MEOX2, MET, MOB3B, MTUS1, MUSK, MX1, MYO1B, NHSL1, PARP14, PCSK6, PDCD4, PDK4, PI16, PLA2G5, PLCB4, PLXDC2, POSTN, PRR16, PSORS1C1, PTPN13, RFTN2, SCN7A, SESN3, SGIP1, SORCS1, STARD5, SULF1, SYNPO2, TBX22, TFPI, TNFAIP8, ZFAND5, ZNF385D

Column: NIHMS1835045-supplement-Supp_table_61.xlsx-RBM20_control-Gene
Genes (12): C9orf72, CALCRL, ELL2, ENPP1, F5, HGD, IDH1, LVRN, MAOA, PDK4, STOM, TNFAIP8

Column: NIHMS1835045-supplement-Supp_table_20_1.xlsx-control_LMNA-Gene
Genes (187): A4GALT, ABCF3, ACE2, ACVRL1, ADA, ADAMTS19, AGBL5, AIFM2, AKR1A1, AKR1C1, AKR1C2, APOD, AQP7, ARHGEF40, BHLHE40, BIN3, BLVRB, BMPER, BMX, CACNB2, CATSPERB, CCDC12, CCDC174, CCL11, CCL2, CDC42EP4, CDH18, CDK18, CENPO, CIAO1, CLNK, COCH, COQ10B, CPPED1, CPSF4, CXCL1, CYGB, CYP4Z1, DDX39A, DGKI, DHRS3, DLGAP2, DRC2, EDNRB, ELANE, FADS1, FBLIM1, FGF12, FGFR4, FHOD1, FKBP7, FLT3, FMNL1, FYRD1, G0S2, GABRB1, GADD45B, GGT5, GRIK1, GUCY1A1, H1-0, HES1, HIGD1B, HOOK2, ICAM1, ID2, IER3, IRF1, ISCA2, JPT1, JUP, KANK2, KCNE4, KCNQ1, KLF10, LARP6, LDHA, LDLR, LHFPL4, LMOD3, LRRC23, LRRTM3, MAP3K8, MAPK4, MARCKSL1, MCTP2, MED19, MGST1, MID1IP1, MIDN, MMP14, MOB3A, MPG, MRPS21, MYC, MYH13, MYL6, MYOCD, MYRFL, NAPRT, NDRG2, NDUFA1, NDUFB1, NFE2L3, NGF, NMT1, NOCT, NOSIP, NPPC, NQO1, PAM16, PDGFRB, PECAM1, PGCKA1, PGD, PGF, PIM1, PKIG, PLAU, PLAUR, POLA2, PPARGC1B, PPL, PPP1R3C, PTGIR, RAB26, RARRES1, RASD1, RASSF1, RASSF5, RBP5, RGR, RHOT2, RIPOR3, RNF122, RNF212B, RPL31, RTN2, SAT2, SCD, SEC14L2, SELENBP1, SEPTIN9, SHMT1, SLC19A3, SLC1A2, SLC44A3, SLC51A, SLC5A9, SMG6, SMYD1, SNX21, SOCS3, SORBS2, SPACA6, SPDYE1, SPDYE5, SPHKAP, ST3GAL5, STX10, SYN2, TECRL, TGFB1, TLE2, TM4SF1, TMEM100, TMEM120A, TMEM138, TMEM165, TMEM220, TNFAIP6, TNFRSF19, TPM4, TRIB3, TRIM47, TRMT10C, TYMP, TYR, UBE2J2, UPF3B, URM1, VASN, VASP, ZCCHC10, ZNF213, ZNF665, ZNF766

Column: NIHMS1835045-supplement-Supp_table_20_1.xlsx-control_PKP2-Gene
Genes (571): A4GALT, ACADVL, ACLY, ACSL4, ACTB, ACTG1, ACTN1, ADA, ADAMTS17, ADAMTS19, ADAMTS4, ADAMTSL2, ADAT1, ADGRE5, ADGRL1, ADM, ADRM1, AFAP1, AGBL5, AIFM2, AKR1A1, AKR1B1, AKR1C1, AKR1C2, AKR1C3, ALDH18A1, ALDH1A3, ALG3, ANGPTL2, ANKRD35, AP1M1, APLNR, APOC1, APOE, APOL3, ARF4, ARFGAP1, ARHGAP28, ARHGAP29, ARHGEF2, ARHGEF3, ARHGEF40, ARID5A, ARPC1B, ARPC5, ARPC5L, ASS1, ATG101, ATP1B3, ATP5MC1, BAHCC1, BBLN, BCL2L14, BCL3, BCL9L, BHLHE40, BLVRB, BTG1, BZW2, C1QB, C8orf33, CA1, CA2, CA3, CALHM2, CAPN1, CARD19, CCDC107, CCL11, CCL2, CD248, CD63, CDC42EP1, CDC42EP2, CDKN3, CEBPG, CENPO, CHI3L1, CHMP2A, CHRDL2, CHRM2, CHSY1, CIAO1, CKAP4, CLDN14, CLIC1, CMTM7, CNN3, COL12A1, COL15A1, COL1A1, COL5A1, COPE, COPS6, COX4I1, CREB3L1, CREB3L2, CRIP2, CRTAP, CSF1, CSRP1, CSTF2T, CTSC, CXCL1, CXCL12, CYSLTR2, DAB2IP, DACT1, DBI, DDX18, DGKI, DHRS3, DNAJB9, DNPEP, DOCK6, DOK1, DRAP1, DUSP4, DYNLL1, EDNRB, EHD1, EHD2, EIF2S2, EIF3I, EIF5B, ELANE, ELN, EMILIN1, EMP3, ENG, ENO1, EPAS1, ETS1, ETV6, F2RL1, FAIM2, FAM171A1, FAM20A, FAM227B, FAM50A, FBLIM1, FBXL8, FGF7, FGFR4, FHL3, FLOT1, FMNL1, FPGS, FRMD6, FURIN, G0S2, GADD45B, GADD45GIP1, GAPDH, GEM, GFPT1, GGT5, GLIPR2, GLIS2, GMPPB, GNA14, GNAO1, GNL3, GPR68, GRHPR, GRIK1, GRK5, GSTO1, GTF3C6, GUCY1A1, GUCY1B1, GXYLT2, H1-2, HDAC1, HDAC7, HES1, HEXIM1, HGF, HIC1, HILPDA, HK1, HNRNPAB, HOOK2, HRCT1, HSD11B1, HSP90AB1, HSPB8, HSPD1, ICAM1, ID2, ID3, IDH2, IER3, IER5L, IFITM2, IFRD2, IGFBP4, IL1R1, IL33, IL4R, ILF2, IMPDH1, INSRR, IRF1, ISG20, ISOC1, ISOC2, ISYNA1, ITGBL1, JPT1, JUP, KANK2, KCND3, KCNE4, KCNQ1, KDELR3, KIAA1671, KIRREL1, KLF10, KLHL5, KPNA2, LAMA4, LAMTOR4, LARP6, LDHA, LDLR, LGALS1, LGALS2, LITAF, LMNA, LOXL1, LOXL2, LRCH4, LRP1, LRP4, LRRC23, LRRC32, LRRC59, LSAMP, LSM10, LSP1, LYSMD2, MAGEH1, MAP7D1, MARCKSL1, MED19, MEDAG, MIDN, MIEN1, MLEC, MLX, MOB3A, MPG, MPP7, MPZL1, MRC2, MRGPRF, MRPL51, MRPS14, MRPS16, MRPS34, MSC, MTHFD1L, MTHFR, MTSS2, MVP, MYC, MYH13, MYH4, MYH6, MYL6, MYL9, MYLK3, MYOCD, NAMPT, NAV1, NDUFB1, NDUFB7, NDUFS6, NELFE, NFATC1, NFKB2, NGF, NGFR, NIBAN2, NID2, NMNAT2, NMT1, NOC2L, NOCT, NOP56, NOTCH1, NOTCH3, NOVA1, NPPC, NPTX2, NQO1, NRP1, NTN4, NTRK1, NUCB2, NUDT8, NUPR1, NXT1, OAF, OLFM2, OPN1SW, ORMDL2, OSMR, OSTC, PALMD, PAM16, PAMR1, PANK2, PCDH18, PDE10A, PDE1C, PDE7A, PDGFRB, PDLIM7, PECAM1, PFN1, PGCKA1, PGF, PGP, PHF1, PHF23, PHGDH, PHKG2, PHLDB3, PIK3C2B, PIM1, PKM, PKNOX2, PLA2G2A, PLAC9, PLAU, PLAUR, PLCD3, PLCXD3, PLEKHA4, PLEKHA6, PLEKHG3, PLIN3, PLK3, PLOD2, PLPPR2, PLXND1, PML, PNKP, POLA2, POLR2H, POR, PPA1, PPARGC1B, PPIB, PPIL1, PPL, PPP1R11, PPP1R18, PPP1R3C, PRADC1, PRDX1, PRICKLE1, PRR5L, PSMA4, PSMA7, PSMB3, PSMB5, PSMB6, PSMB8, PSMC5, PSME2, PTGES, PTGFR, PTGFRN, PTGIR, PTGIS, PTMA, PTMS, PTPA, PUF60, PYCR1, RAB13, RAB1B, RAB26, RABAC1, RAD23A, RAI14, RARA, RARRES1, RASA3, RASD1, RASSF9, RBP1, RCC1, RCN3, RELB, RERG, RFK, RGMA, RGS10, RGS2, RGS3, RNF122, RNF152, RNF24, RNF5, RNF6, RPL13A, RPL23, RPL27, RPL27A, RPL29, RPL3, RPL31, RPL34, RPL35, RPL35A, RPL37A, RPL5, RPL7, RPL8, RPLP0, RPLP2, RPS15A, RPS17, RPS18, RPS2, RPS6, RPS8, RPS9, RRAD, RRBP1, RWDD1, S100A11, S100A16, S100A4, S100A6, S100A9, SCD, SCUBE3, SEC11A, SEC61A1, SEL1L3, SELENBP1, SELENOM, SEMA4B, SEPTIN9, SERPINE2, SERPINE3, SERPINH1, SERTAD4, SH2D2A, SH3BGRL3, SHC3, SHISA5, SHMT2, SLC16A2, SLC1A2, SLC25A5, SLC2A3, SLC39A7, SLC51A, SLC51B, SLC5A9, SLC7A1, SLC8B1, SLFN5, SMG6, SMIM15, SNRPE, SOCS3, SOX9, SPARC, SPDL1, SPDYE2, SPOCK3, SRA1, SREBF1, SRL, SRPX, SSR1, SSR2, SSR4, ST3GAL2, ST3GAL5, ST8SIA1, STAT3, STEAP1, STEAP1B, STEAP2, STEAP4, STK10, STK40, STUM, STX4, SYNE3, SYNJ2, SYNPO, TACC2, TAF6L, TAGLN, TBX18, TBX20, TCEAL8, TCEAL9, TCP1, TEAD2, TECRL, TGFB1, TGFB1I1, TGFB3, TGM2, THBS2, TIGAR, TIMM8B, TIMP1, TLL1, TM4SF1, TMED1, TMED2, TMED3, TMED9, TMEM100, TMEM138, TMEM147, TMEM176A, TMEM176B, TMEM214, TMEM45A, TNC, TNFAIP2, TNFAIP6, TNFRSF12A, TNFRSF19, TNFRSF1A, TOB1, TOM1, TPI1, TPM2, TPM4, TRIB2, TRIM29, TRIM47, TRIM8, TRIP10, TRMT10C, TRPM2, TSPAN11, TUBA1B, TUBB, TUBB2A, TWIST2, TXNDC9, TYMP, UBA52, UBTD1, UFC1, UNC5B, VASN, XBP1, XPNPEP2, YARS1, YBX1, YIF1A, ZC3H12A, ZCCHC24, ZDHHC14, ZNF385A, ZNF668

Column: NIHMS1835045-supplement-Supp_table_20_1.xlsx-control_PVneg-Gene
Genes (160): A4GALT, ABCF3, ACE2, ADA, ADAMTS4, ADH1B, ADM, AIFM2, AP5Z1, APOD, APOE, ARPC5L, ATP1B3, BAZ1A, BHLHE40, BLVRB, BMX, BRMS1, C14orf119, C8orf33, CARHSP1, CATSPERB, CBX3, CCDC174, CCL2, CCT6A, CDC42EP1, CDC42EP2, CDH18, CDK11B, CEBPB, CENPO, CIAO1, CLTB, COPS8, COQ10B, CORO6, CSKMT, CTNNA3, CTSL, CYGB, DCAF13, DDIT3, DDX18, DDX39A, DHRS3, EDNRB, EIF4A1, EIF5B, ELANE, ENY2, FBLIM1, FBXO2, FGF12, FGFR4, FYRD1, G0S2, GADD45B, GPX3, GRIK1, HES1, IDH2, IDH3A, IFRD2, IL18R1, JUP, KAZN, KCNE4, KCNQ1, KLF10, KLHL31, LARP7, LDB3, LDHA, LDLR, MAP3K19, MARCKSL1, MCFD2, MED19, MGST1, MIDN, MLX, MRPL14, MT1X, MTCH1, MYH6, MYL6, MYPN, NAT9, NDRG2, NDUFB1, NDUFS2, NGF, NMT1, NOVA1, NUDT22, NUPR1, ORMDL1, PCBP3, PDGFRB, PGD, PGF, PLAUR, PLK3, PMPCA, PNKP, PNN, POLR2B, PPIF, PPL, PPM1L, PSMD3, PTGIR, PWP1, RAB13, RAD23A, RBM24, RELB, RHOT2, RIPOR3, RNF122, RPL12, RPL36AL, RPLP0, RWDD1, RYR2, SAT2, SELENBP1, SELENOS, SLC16A12, SLC1A2, SLC66A1, SLC7A6, SLC7A6OS, SOCS1, SPHKAP, SRA1, SRSF10, SSB, ST3GAL5, STRAP, SURF6, TCEAL9, TIMM44, TLE2, TMEM120A, TNFAIP6, TOMM22, TRIM47, TRIP10, TRMT10C, TTN, TXNRD1, URM1, UTP3, VCP, XBP1, ZBTB17, ZFP36, ZNF281
